Gene lists read by software from the paper's tables and supplementary files (Rummagene). Names were converted to human gene symbols, whatever the organism studied; row order is not kept.

Genes (6): GAPDH, TXNDC2, TNP1, PRM2, RPL37, PRM1
Column: 41598_2021_Article_92603.nxml--Gene; 41598_2021_Article_92603.nxml--Genes
Caption: in the present study, while PRM1 and PRM2 showed additional association with GCA/SCOS (Table **4**)  mRNA expression and histological phenotypesFGAPDHRPL37TNP1TXNDC2PRM1GCA\SCOSPRM2eMA

Paper: PMC8219672
